Source: Rummagene, which extracts columns of genes from supplementary tables. Genes are given as human symbols even where the study used another organism, and not in the table's order.

Genes (56): ABL1, ALK, ARAF, BCAR1, BCR, BLNK, BMX, BTK, CAV1, CD28, CD5, CDK1, CLDN6, CLDN7, CSF1R, CTTN, DAB1, DDX5, DOK2, EGFR, EPOR, ERBB2, FGFR1, GAB1, GSK3A, GTF2I, HCK, IGF1R, IKBKB, ITGB3, JAK1, KDR, KIT, LCK, MAPK14, MAPK9, MET, NFKBIA, NTRK2, PTK2, PTK2B, PTPN6, PXN, RAD51, RET, SHC1, SNCA, SRC, STAT1, STAT4, STAT6, TEK, TP73, VAV1, WAS, WASF1
Column: 18_2024_5280_MOESM1_ESM.xlsx-Sheet1-Gene_Symbol

Paper: PMC11127897
